Paper: PMC7527522
Gene lists read by software from the paper's tables and supplementary files (Rummagene). Names were converted to human gene symbols, whatever the organism studied; row order is not kept.

Column: fimmu-11-565099.nxml--Genetic_defects
Genes (6): ADA2, LPIN2, NOD2, PSTPIP1, TNFAIP3, TNFRSF1A

Column: fimmu-11-565099.nxml--Genetics
Genes (6): ACP5, ADAR, IFIH1, PSMB8, STING1, TREX1
